Gene lists read by software from the paper's tables and supplementary files (Rummagene). Names were converted to human gene symbols, whatever the organism studied; row order is not kept.

Genes (25): ACP5, CCR8, CTLA4, CTSC, DUSP4, ENTPD1, FOXP3, GBP2, ICOS, IKZF2, IL1R1, IL2RA, IL2RB, LAYN, PHTF2, PIM2, RTKN2, SAT1, STAM, TBC1D4, TIGIT, TNFRSF18, TNFRSF1B, TNFRSF4, TNFRSF9
Column: ijbsv22p8476s1.pdf-1-Gene

Paper: PMC13685768
